Paper: PMC7235883
Source: Rummagene, which extracts columns of genes from supplementary tables. Genes are given as human symbols even where the study used another organism, and not in the table's order.

Column: biology-09-00065.nxml--Receptor
Caption: and their known DAMPS and modulators present in the OA joint is summarized in **Table 1**  Toll-like receptors and their respective endogenous ligands present in osteoarthritisTLR1/2TLR2TLR3TLR4TLR5TLR6/2TLR7TLR8TLR9
Genes (7): TLR2 TLR3 TLR4 TLR5 TLR7 TLR8 TLR9
